Source: Rummagene, which extracts columns of genes from supplementary tables. Genes are given as human symbols even where the study used another organism, and not in the table's order.

Genes (10): C5, C2, C9, C12orf57, SUPT20H, C6, C4A, C7, C3, PLAC8
Column: EMI4-17-e70227-s001.xlsx-S4_-_Metadata-Unnamed_2

Paper: PMC12645308
